Paper: PMC12498099 (part 3 of 4)
Source: Rummagene, which extracts columns of genes from supplementary tables. Genes are given as human symbols even where the study used another organism, and not in the table's order.

Column: cd-24-0684_supplementary_table_2_suppst2.xlsx-Primary_AT_orange-names
Genes (417): ACTG1 ACTR10 ADAMTS1 ADM AIMP1 AK4 ANKRD28 ANKRD37 ANXA5 AP3S1 APLP2 APP ARF1 ARF4 ARL6IP4 ARL8B ARLN ARPP19 ARRDC3 ATF4 ATG12 ATP1A1 ATP2B1 ATP5F1E ATP5MC2 ATP5PO ATP6AP2 ATP6V0B ATP6V0E1 ATP6V1C1 ATP6V1G1 ATRAID AVPI1 BACH1 BAG1 BET1 BHLHE40 BNIP3 BNIP3L BRI3 BRK1 BTF3 BTG1 BZW1 C12orf57 C1D C1orf122 CA9 CALU CAMLG CANX CAPZA2 CAV1 CCDC59 CCDC85B CCL26 CCNB1IP1 CCNI CCNL1 CD164 CD44 CDC42EP1 CEBPB CEBPG CFL2 CHD2 CHIC2 CHMP2B CIAO2B CIRBP CITED2 CKLF CLEC2B CLK1 CLTA CNBP CNN3 COG3 COL18A1 COL6A1 COL6A2 COMMD6 COMT COPE COPS2 COX4I1 COX5B COX7C CREBRF CSDE1 CSGALNACT2 CSTB CXCL2 CXCL8 CYBA DAD1 DAZAP2 DDIT3 DDIT4 DDX21 DDX5 DECR1 DEPP1 DKK1 DNAJA1 DNAJB1 DNAJB4 DNAJB6 DNAJB9 DNAJC15 DR1 DSTN DUSP6 DYNLL1 ECHS1 EEF1A1 EEF1D EEF2 EIF1 EIF1B EIF2A EIF3D EIF3E EIF3F EIF3H EIF3L EIF3M EIF4A2 EIF4B EIF5 EMC3 ENO2 ERO1A ERRFI1 ETV4 FAM13A FAM162A FAM3C FAU FGFR1OP2 FKBP1A FLCN FN1 FNIP1 FOSB FOSL1 FRMD6 FTH1 FTL GADD45B GAPDH GBE1 GID8 GOLT1B GPX4 GUK1 H1-2 H2AC6 H3-3B HACD3 HBP1 HCFC1R1 HDIP1 HERPUD1 HILPDA HK2 HM13 HNRNPA0 HNRNPC HSP90AA1 HSP90B1 HSPA1B HSPA5 HSPA6 HSPA8 HSPB1 HSPH1 IER2 IGFBP3 INSIG2 INTS6 IPMK IRS2 ISCU ITGA10 ITM2C JKAMP JTB JUN KHDC4 KLF3 KLF5 KMT2E KRT10 LAMTOR3 LAMTOR5 LDHA LGALS1 LGALS3 LGALS3BP LMAN2 LOX LRPAP1 MAF1 MAP1LC3B MARCHF5 MCRIP2 MEAF6 MED10 MED4 METTL26 MKRN1 MLLT11 MORF4L1 MT1E MT1X MT2A MTHFD2 MYC MYDGF MYL6 MYL9 N4BP2L2 NACA NAP1L1 NCBP2AS2 NDRG1 NDUFA11 NDUFA13 NDUFB2 NDUFB7 NFKBIA NKTR NMD3 NOP53 NPC2 NRP1 OAZ1 OAZ2 ODF2L OPTN OSER1 OSTC P4HA1 P4HB PABPC1 PAIP1 PAPOLA PCGF1 PCID2 PDCD6 PDHB PDIA4 PDK1 PERP PFDN2 PFDN5 PGK1 PGM1 PHF20L1 PHLDA2 PHPT1 PLAAT3 PLAU PLIN2 PLOD2 PMEPA1 PMP22 PNISR POLR1D POLR2A PON2 PPIB PPP1R15A PPP1R2 PRDX2 PRDX5 PRELID3B PRKAR1A PSMB5 PSMB9 PTMA PTP4A1 PTPRK RAB18 RAB5C RABGGTB RACK1 RALA RAMAC RAMP1 RBM39 RBM7 RBPJ RCN1 RGCC RHEB RIOK3 RND3 RNF11 RNF181 RNMT RNPS1 RPLP0 RPLP1 RPLP2 RPN2 RPSA RRAGC RSBN1 RSL1D1 RSL24D1 RSRC2 RSRP1 RTRAF RUNX1 RWDD1 S100A10 S100A6 SAP18 SAT1 SAT2 SBDS SCP2 SDCBP SEC61B SEC61G SELENOM SELENOS SERF2 SERINC1 SERP1 SF3B6 SH3BP2 SH3BP4 SINHCAF SKP1 SLC16A3 SLC25A36 SLC25A37 SLC25A6 SLC2A1 SLC2A3 SLC38A2 SLC3A2 SMIM26 SNAPC1 SNU13 SPANXB1 SPCS2 SPG21 SQSTM1 SRP14 SRRM1 SSR2 ST13 STX3 SUMO2 SUPT4H1 SYF2 TAF1D TAF7 TAF9 TAX1BP1 TCEAL9 TENT5A TERF2IP TM2D3 TM9SF2 TMBIM1 TMED10 TMED2 TMEM101 TMEM258 TMEM45A TMEM59 TMEM68 TMEM9B TMSB10 TMSB4X TOMM20 TOMM7 TPBG TPD52 TPI1 TPM1 TPT1 TRAM1 TRMT112 TSPO TVP23B UAP1 UBA52 UBC UBE2D1 UBE2D3 UBXN1 UFM1 UGCG UPP1 UQCR11 UQCRB UQCRC1 VAMP2 VAPA VDAC2 VIM WDR33 WDR45B WDR83OS WSB1 WTAP XBP1 YIF1A ZFAND2A ZNF581 ZNF622

Column: cd-24-0684_supplementary_table_2_suppst2.xlsx-Primary_AT_blue-names
Genes (498): ABCE1 ACAT1 ACAT2 ACOT9 ACP1 ACTB ACTN1 ACTR3 ADISSP ADK ADRM1 AKAP12 ANP32B ANP32E ANXA2 AP1M2 AP2M1 AP2S1 ARHGAP18 ARHGAP29 ARHGDIA ARHGDIB ARL6IP1 ARPC1A ARPC2 ARPC5L ATP1B3 ATP5F1A ATP5F1B ATP5MC1 ATP5MC3 ATP5PB AUP1 AURKA AURKAIP1 AURKB AXL BAG2 BCL2L1 BCL2L12 BIRC5 BOLA3 BOP1 BRIX1 BUB3 C12orf75 C1QBP CACYBP CALM2 CALM3 CAP1 CAPG CAPZA1 CAVIN1 CCDC34 CCN1 CCN2 CCNA2 CCNB1 CCNB2 CCND1 CCT2 CCT3 CCT4 CCT5 CCT6A CCT7 CCT8 CDC123 CDC20 CDCA3 CDCA4 CDK1 CDK4 CDKN3 CENPA CENPF CENPK CENPN CENPU CENPV CENPW CENPX CEP15 CEP55 CFL1 CHCHD2 CKAP2 CKS1B CKS2 CLIC1 CLSPN CLTA CMAS CNBP CNN3 COPS3 CORO1C COTL1 COX5A COX8A CSE1L CTNNAL1 CXCL2 CXCL3 CXCL8 CYC1 CYCS CYRIB DAZAP1 DBI DCAF13 DCTPP1 DCUN1D5 DDX21 DDX39A DEK DEPDC1 DKC1 DKK1 DNAJA1 DNAJC9 DNMT1 DNTTIP2 DTYMK DUT DYNC2I2 EBNA1BP2 ECI2 EEF1B2 EEF1E1 EIF1AX EIF2S1 EIF2S2 EIF3D EIF3I EIF3M EIF4A1 EIF4A3 EIF4E EIF4EBP1 EIF4G2 EIF5A ELOC EMC6 ERH ESAM ETFA EXOSC3 EXOSC8 EZR FABP5 FBL FDPS FEN1 FKBP4 FOSL1 FUCA2 G0S2 GADD45A GDI2 GGCT GGH GLO1 GLRX3 GMNN GNL3 GPN1 GPN3 GRPEL1 GSPT1 GSTO1 GTF2A2 GTF3C6 GTPBP4 GTSE1 H2AZ1 H2AZ2 H3-3B H4C3 HDAC2 HIGD1A HINT1 HMGA1 HMGB1 HMGB2 HMGN1 HMGN2 HNRNPA1 HNRNPA2B1 HNRNPAB HNRNPD HNRNPF HNRNPH3 HNRNPM HNRNPR HSP90AA1 HSP90AB1 HSPA8 HSPA9 HSPD1 HSPE1 IDI1 IFRD2 ILF2 ILK IMPDH2 ITGAE ITGB1BP1 JPT1 KIF20B KIF22 KIF23 KIF5B KPNA2 KPNB1 KRT18 LAPTM4B LDHB LRRC59 LSM2 LSM3 LSM4 LSM5 LSM6 LYAR LYPLA1 MAD2L1 MAGOH MAPRE1 MCM3 MCM7 MDH1 MDH2 MED30 MELK MGST1 MICOS10 MKI67 MLF2 MMADHC MRTO4 MT2A MTCH1 MTCH2 MTDH MYC MYEOV MYL12B MZT1 MZT2B NAA20 NAA50 NASP NDUFA9 NDUFAB1 NDUFAF4 NHP2 NIFK NIP7 NME1 NOL7 NOLC1 NOP16 NOP56 NOP58 NPM1 NUCLEOLIN NUDC NUDCD1 NUDT15 NUDT5 NUF2 NUSAP1 NUTF2 NXT1 ODC1 PA2G4 PABPC1 PAICS PAK1IP1 PARK7 PARP1 PBK PCBD1 PCLAF PCMT1 PCNA PDCD2 PDCD5 PDHA1 PDIA6 PFN1 PGAM1 PHB1 PHB2 PHF19 PLAUR PLK1 PLP2 PNO1 PNP POLD2 POLE3 POLE4 POLR3K POMP POP7 PPA1 PPIF PPM1G PPP1CA PPP1CC PPP2CA PPT1 PRC1 PRDX3 PRDX4 PRELID1 PRELID3B PRMT1 PRSS3 PSMA1 PSMA2 PSMA3 PSMA4 PSMA5 PSMA7 PSMB1 PSMB2 PSMB5 PSMB6 PSMB7 PSMC1 PSMC2 PSMC3 PSMC4 PSMC5 PSMD11 PSMD12 PSMD14 PSMD2 PSMD6 PSMD7 PSMD8 PSME3 PSMG1 PTGES3 PTTG1 PUF60 PYURF RAB5C RAB5IF RAD21 RAE1 RALY RAN RANBP1 RAP1B RBBP7 RBM17 RBM3 RBM8A RBMX RGS10 RHEB RIC8A RNPS1 RPA1 RPA3 RPIA RPLP0 RPN2 RRM1 RRM2 RRP7A RRS1 RSL1D1 RUVBL1 RUVBL2 SAE1 SDHB SELENOT SERBP1 SERPINE1 SET SF3A3 SF3B2 SF3B6 SFN SFT2D1 SIGMAR1 SLBP SLC25A3 SLC25A5 SLC43A3 SLIRP SMC2 SMC3 SMC4 SMS SNF8 SNRNP25 SNRNP40 SNRNP70 SNRPA1 SNRPB SNRPD1 SNRPE SNRPF SNRPG SPHK1 SRP9 SRPK1 SRSF3 SRSF7 SRSF9 SSR3 SSRP1 STIP1 STMN1 STOML2 STRAP SUCLG1 SUPT16H SYNCRIP TAF9 TALDO1 TCP1 TEX30 TFAM TIMCC TIMM10 TIMM13 TIMM17A TIMM50 TK1 TM4SF1 TMED2 TMEM106C TMEM109 TMEM14B TMEM70 TMPO TMX1 TMX2 TNFRSF12A TOMM22 TOMM34 TOMM40 TOP2A TPD52L2 TPM3 TPRKB TPX2 TRAP1 TUBA1B TUBA1C TUBB TUBB4B TUBB6 TUBG1 TUFM TXN TXNDC17 TXNL1 TXNL4A TYMS UAP1 UBE2C UBE2I UBE2N UBE2S UBE2T UBE2V2 UCHL3 UQCC3 UQCRFS1 UQCRH USP1 UTP11 UTP18 VASP VDAC2 VDAC3 VPS29 VRK1 WDR1 WDR43 XRCC5 XRCC6 XRN2 YBX1 YWHAB YWHAH YWHAQ ZNF706 ZWINT

Column: cd-24-0684_supplementary_table_2_suppst2.xlsx-Primary_AT_yellow-names
Genes (488): ACADM ACAT1 ACAT2 ACOT7 ACP1 ACTB ACTL6A ACTR3 ADAM9 ADK AHCY AK2 ANAPC11 ANP32E ANXA2 ANXA5 AP1M2 AP1S2 AP2S1 APOC1 APRT ARF4 ARHGDIB ARL2 ARL6IP6 ARPC1B ARPC2 ARPC3 ARPC4 ARPC5 ASPH ATOX1 ATP5F1B ATP5F1E ATP5IF1 ATP5MC1 ATP5MC2 ATP5MC3 ATP5ME ATP5MF ATP5MG ATP5MJ ATP5MK ATP5PB ATP5PD ATP5PF ATP6AP2 AXL B2M BANF1 BCAP29 BCAP31 BIRC5 BMAL2 BOLA3 BZW1 C11orf58 C12orf75 C19orf33 C1QBP CACYBP CALM1 CALM3 CAP1 CAPG CAPZA1 CAPZA2 CCNC CCT4 CCT7 CCT8 CD163L1 CD320 CD59 CD68 CD9 CD99 CDC42 CDC50A CENPK CENPN CENPV CENPW CENPX CEP15 CETN3 CFL1 CHCHD10 CHCHD2 CHMP5 CIAO2B CISD1 CKS1B CLIC4 CMPK1 CNIH1 CNIH4 COMMD4 COMMD6 COMMD8 COPE COPS8 COPS9 COTL1 COX17 COX4I1 COX5A COX5B COX6A1 COX6B1 COX6C COX7A2 COX7A2L COX7B COX7C COX8A COXFA4 CSDE1 CSTB CTNNAL1 CTTN CYB5R3 CYBA CYCS DAD1 DAP DBI DCXR DDAH1 DDOST DDT DGUOK DLD DNAJC8 DNPH1 DPM3 DRAP1 DSTN DYNLT3 EEF1B2 EEF1D EGFL7 EIF3E EIF3K EIF4G2 EIF5A ELOB ELOC ENSA ERH ESM1 ETFA FABP4 FABP5 FAU FKBP1A FXYD5 GCSH GDI2 GGH GHITM GLO1 GLUD1 GMFG GNG5 GSTP1 GTF2H5 GTF3C6 GUK1 H2AZ1 HAT1 HEXB HIBADH HIGD1A HINT1 HMGA1 HMGB1 HMGN1 HMGN2 HNRNPA1 HNRNPA2B1 HNRNPC HPRT1 HSBP1 HSD17B12 HSP90AB1 HSPB1 HSPD1 HSPE1 IFITM2 IFITM3 IFT25 IL32 ITGAE ITGB1 ITGB3BP KDELR2 KISS1 LAGE3 LAMP2 LAMTOR5 LAPTM4A LAPTM5 LARP6 LDHB LGALS1 LSM3 LSM4 LSM5 LSM7 LYPLA1 MAD2L1 MAGOH MAP1LC3B MAP3K7CL MCFD2 MDH1 MDH2 MDK MGST1 MGST3 MICOS10 MIF MMP1 MOCS2 MSN MT2A MTLN MYCBP MYL12A MYL12B MYL6 MZT1 MZT2A MZT2B NAA38 NACA NAE1 NDFIP2 NDUFA1 NDUFA11 NDUFA13 NDUFA2 NDUFA3 NDUFA5 NDUFA6 NDUFA7 NDUFAB1 NDUFAF3 NDUFAF8 NDUFB1 NDUFB11 NDUFB2 NDUFB3 NDUFB4 NDUFB6 NDUFB8 NDUFC1 NDUFC2 NDUFS5 NDUFS6 NEDD8 NHP2 NICOL1 NIT2 NME1 NOP10 NPM1 NUTF2 OAZ1 OCIAD2 ORC3 OST4 OSTC OSTM1 PAEP PAICS PAIP2 PARK7 PBK PCBD1 PCLAF PCNP PDAP1 PDCD5 PDIA3 PDIA6 PEA15 PEBP1 PERP PET100 PFDN2 PFDN4 PFDN5 PFN1 PFN2 PGAM1 PGRMC1 PHB1 PHLDA2 PHPT1 PIGK PKM PLAUR PLP2 PLS3 POLE4 POLR2F POLR2G POLR2K POLR2L POMP PPA1 PPDPF PPIA PPIB PPIH PPT1 PRDX1 PRDX2 PRDX3 PRDX4 PRDX5 PRDX6 PRELID1 PRKAR1A PRMT1 PRNP PROCR PRSS3 PRTFDC1 PSMA1 PSMA2 PSMA3 PSMA4 PSMA7 PSMB1 PSMB2 PSMB3 PSMB6 PSMD2 PSMD8 PTGES3 PTN PTTG1 QSOX1 RAN RANBP1 RBM3 RBM8A RBX1 RCN2 RHOA RNF181 ROMO1 RPA3 RPIA RPLP0 RPLP1 RPLP2 RPN2 RPSA RRM2 RSL24D1 RTN3 S100A10 S100A11 S100A6 SAE1 SAR1A SBDS SCOC SCP2 SDCBP SDHB SDHC SDHD SEC22B SEC61G SELENOF SELENOH SELENOT SELENOW SEM1 SEPTIN7 SERF2 SERPINE1 SF3B6 SFT2D1 SH3BGRL SH3BGRL3 SKA2 SKP1 SLC25A3 SLC25A5 SLIRP SMIM30 SMS SNRNP25 SNRPB2 SNRPC SNRPD2 SNRPD3 SNRPE SNRPF SNRPG SNX3 SOD1 SPCS1 SPCS3 SRGN SRP14 SRP9 SSR3 STMN1 STMP1 STOML2 SUB1 SUMO1 SUMO3 SVIP TAGLN2 TAGLN3 TALDO1 TATDN1 TAX1BP3 TBCA TBCB TCEA1 TFPI2 THOC7 TK1 TMA7 TMBIM6 TMED2 TMEM106C TMEM123 TMEM147 TMEM14A TMEM14B TMEM167A TMEM230 TMEM256 TMEM258 TMEM38B TMSB10 TMSB4X TMX1 TOMM22 TOMM34 TOMM5 TOMM7 TPD52 TPM3 TPM4 TRAP1 TRAPPC1 TRMT112 TSLIG1 TSPO TUBA1B TUFM TXN TXNDC17 TYMS UBA52 UBE2N UBE2V2 UBL5 UCHL3 UQCR10 UQCR11 UQCRB UQCRH UQCRQ VAMP8 VBP1 VDAC1 VPS29 WDR83OS XRCC6 XTBD1 YBX1 YWHAE YWHAQ ZFAND1 ZWILCH ZWINT

Column: cd-24-0684_supplementary_table_2_suppst2.xlsx-LN_AT_yellow-names
Genes (490): ACADM ACAT1 ACAT2 ACOT7 ACTB ADAM9 ADISSP ADK AHCY AKR7A2 ANAPC11 ANXA2 ANXA5 AP1M2 AP1S2 AP2M1 AP2S1 APOC1 APRT ARF4 ARHGDIB ARL2 ARL6IP6 ARPC1B ARPC2 ARPC3 ARPC4 ASPH ATOX1 ATP5F1A ATP5F1B ATP5F1E ATP5MC1 ATP5MC3 ATP5ME ATP5MF ATP5MG ATP5MJ ATP5MK ATP5PB ATP5PF ATP6AP2 ATP6V0B ATP6V0E2 AXL B2M BANF1 BCAP29 BCAP31 BIRC5 BOLA3 BRK1 BZW1 C12orf75 C19orf33 C1QBP CACYBP CALM3 CALR CALU CANX CAPG CAPZA1 CCT4 CCT7 CCT8 CD151 CD164 CD320 CD59 CD63 CD68 CD9 CD99 CDC42 CENPH CENPN CENPW CENPX CETN2 CETN3 CFL1 CHCHD10 CHCHD2 CHMP5 CIAO2B CISD1 CKS1B CLU CMPK1 CNIH1 CNIH4 COMMD6 COPE COPS8 COPS9 COTL1 COX17 COX4I1 COX5A COX6A1 COX6B1 COX6C COX7A2 COX7A2L COX7B COX7C COX8A COXFA4 CSTB CYB5R3 CYCS DAD1 DAP DBI DCXR DDOST DDT DECR1 DGUOK DHFR DLD DNPH1 DSTN DUT DYNLT3 ECHS1 EEF1B2 EEF1D EGFL7 EIF3F EIF3H EIF3I EIF3K EIF5A ELOB ELOC ENO1 ENSA ERGIC3 ERP29 ESAM ESM1 ETFA FABP4 FABP5 FAU FKBP1A FKBP4 FUCA2 FXYD5 GAPDH GCSH GDI2 GGH GHITM GLO1 GLRX3 GMFG GPAA1 GPN3 GSTM3 GSTP1 GTF2H5 GTF3C6 GUK1 H2AZ1 H2AZ2 HDAC1 HEXB HIBADH HIGD1A HINT1 HMGA1 HMGB1 HMGN1 HMGN2 HNRNPA1 HNRNPA2B1 HNRNPC HPRT1 HSBP1 HSP90AB1 HSP90B1 HSPD1 HSPE1 IER3IP1 IFITM3 ITGAE ITGB1 KDELR2 KISS1 KRABD1 LAGE3 LAPTM4A LAPTM5 LARP6 LDHB LGALS1 LIPA LMAN2 LRPAP1 LSM3 LSM4 LSM5 LSM7 LY6E MAD2L1 MAGOH MAP3K7CL MCFD2 MDH1 MDH2 MGST1 MGST3 MICOS10 MIF MMP1 MSN MT2A MTLN MYCBP MYDGF MYL12A MYL12B MYL6 MZT1 MZT2A NAA20 NAA38 NACA NDUFA1 NDUFA10 NDUFA11 NDUFA13 NDUFA2 NDUFA3 NDUFA5 NDUFAB1 NDUFAF3 NDUFAF8 NDUFB1 NDUFB11 NDUFB2 NDUFB3 NDUFB5 NDUFB6 NDUFB8 NDUFC2 NDUFS5 NEDD8 NHP2 NME1 NOP10 NPM1 NQO1 NUDT15 NUDT5 NUTF2 OAZ1 ORC3 OST4 OSTC P4HB PABPC1 PAICS PAIP2 PARK7 PBK PCBD1 PCLAF PCNP PDAP1 PDCD5 PDHA1 PDIA3 PDIA4 PDIA6 PEA15 PEBP1 PERP PFDN2 PFDN4 PFDN5 PFN1 PFN2 PGAM1 PGRMC1 PHB1 PHLDA2 PIGK PIGT PKM PLAUR PLP2 PLS3 POLE4 POLR2F POLR2G POLR2K POLR2L POMP PPA1 PPA2 PPDPF PPIA PPIB PPIH PPP2R1A PPT1 PRDX1 PRDX2 PRDX3 PRDX4 PRDX5 PRDX6 PRELID1 PRMT1 PRNP PROCR PRSS3 PRTFDC1 PSAT1 PSMA1 PSMA2 PSMA4 PSMA7 PSMB1 PSMB2 PSMB3 PSMB4 PSMB5 PSMB6 PSMC3 PSMD2 PSMD8 PSME1 PTTG1 QSOX1 RAN RANBP1 RBM3 RBM8A RBX1 RCN2 REEP5 RHOA RIDA ROMO1 RPA3 RPIA RPLP0 RPLP1 RPLP2 RPN2 RPSA RRM1 RRM2 RTN3 RUVBL1 S100A10 S100A11 S100A6 SAE1 SCOC SCP2 SDCBP SDHB SDHC SDHD SEC11A SEC61G SELENOF SELENOH SELENOT SELENOW SEM1 SEPTIN7 SERF2 SERPINE1 SF3B6 SFT2D1 SH3BGRL3 SKA2 SKP1 SLC25A3 SLC25A39 SLC25A5 SLIRP SMS SNRNP25 SNRPC SNRPD2 SNRPD3 SNRPE SNRPF SNRPG SNX3 SOD1 SPCS1 SPCS3 SRGN SRP14 SRP9 SRPX SSR3 ST13 STMN1 STMP1 STOML2 SUCLG1 SUMF2 SUMO1 SUMO3 SVIP TAGLN3 TALDO1 TAX1BP3 TBCA TBCB TCP1 TFPI2 THOC7 TIMCC TK1 TMA7 TMBIM6 TMCO1 TMED2 TMED9 TMEM106C TMEM109 TMEM123 TMEM126B TMEM147 TMEM14A TMEM14B TMEM14C TMEM160 TMEM230 TMEM256 TMEM258 TMEM38B TMSB10 TMSB4X TMX1 TMX2 TOMM22 TOMM34 TOMM5 TOMM7 TPD52 TPGS2 TPI1 TPM3 TPM4 TRAP1 TRAPPC1 TRMT112 TSLIG1 TSPO TUBA1B TUFM TXN TXNDC12 TXNDC17 TYMS UBA52 UBE2N UBL5 UCHL3 UQCR10 UQCR11 UQCRB UQCRC2 UQCRH UQCRQ URM1 VAMP8 VBP1 VDAC1 VKORC1 VPS29 WDR83OS XRCC6 XTBD1 YBX1 YWHAE YWHAQ ZWINT

Column: cd-24-0684_supplementary_table_2_suppst2.xlsx-LN_AT_amber-names
Genes (154): ABL1 ABL2 ACTN4 ACTR2 ADAMTS6 AGO2 AGRN AHNAK AKT1 ANGPTL4 ANKRD11 ANKRD28 ARFGAP1 ARID1B ATF4 ATM ATN1 ATP2A2 CCDC14 CCNL1 CD81 CDCA7 CLSTN1 COL18A1 COL6A1 COL6A2 COL7A1 CSNK1E DCBLD2 DST DUS1L DUSP6 DVL1 ECE1 EFHC1 ENPP1 ETS1 FASN FLNB FN1 FNIP1 FOSB FOXK1 FOXP1 FRMD4A FUS FZD8 GNAS H1-10 HES1 HNRNPH1 HPS4 IDS IER5L IGF2BP2 IGF2R ITGA10 ITGA3 ITGB1 JUN JUND KANSL1 KLF6 LAMA5 LENG8 LRP5 LTBP3 LTBP4 LUC7L3 MAFG MAGI1 MAP4 MAP4K4 MBNL1 MCL1 MDM4 MMP14 MRC2 MTA1 MYO19 N4BP2L2 NHLRC3 NIBAN2 NKTR NPTN NR2F1 NRP1 ODF2L PABPN1 PHC2 PHF10 PHF2 PIEZO1 PKN1 PLAT PLCB3 PLEC PLXNA1 PLXND1 PMEPA1 PNISR PNN POGZ PPP1R14B PPP1R9B PRH1 PSAP PTK7 PYGB RANBP17 RBM26 RBM39 RBM6 RND3 RSRP1 SAMD1 SAT1 SBF2 SCD SETD5 SIPA1L3 SLC20A1 SLC25A37 SLC38A2 SLC4A7 SON SOX9 SRRM2 SRSF1 STAT3 STK11 STK4 STRN4 STX16 SUGP2 SYMPK SYNJ2 TMEM132A TMEM158 TMEM259 TMEM67 TRIM28 TRIM33 TRIML2 TRIO TTYH3 USP22 VMP1 WDR6 WWC3 ZMYM2 ZMYM3 ZMYND8 ZNF292

Column: cd-24-0684_supplementary_table_2_suppst2.xlsx-LN_AT_blue-names
Genes (492): ABCE1 ACAT2 ACP1 ACTB ACTR3 ADISSP ADK ADRM1 AHCY AHSA1 AKAP12 AMD1 ANP32B ANP32E AP1M2 AP2S1 ARHGAP29 ARHGDIB ARL6IP1 ARPC2 ARPC5L ATP1B3 ATP5F1A ATP5F1B ATP5MC1 ATP5MC3 ATP5PB AUP1 AURKA AURKAIP1 AURKB AXL BAG2 BCL2L1 BCL2L12 BIRC5 BOLA3 BOP1 BRIX1 BTF3 BTG3 BUB3 C12orf75 C1QBP CACYBP CALM2 CALM3 CAP1 CAVIN1 CCDC34 CCDC86 CCN1 CCN2 CCNA2 CCNB1 CCNB2 CCND1 CCT2 CCT3 CCT4 CCT5 CCT6A CCT7 CCT8 CD9 CDC123 CDC20 CDCA3 CDCA4 CDK1 CDK4 CDKN3 CENPF CENPM CENPN CENPU CENPW CENPX CFL1 CHCHD2 CHCHD3 CISD1 CKS1B CKS2 CLIC1 CLSPN CLTA CLTB CNBP COA4 COPS3 COPS5 COTL1 COX5A COX8A CSE1L CTNNAL1 CYC1 CYCS CYRIB DAZAP1 DBI DCAF13 DCTPP1 DCUN1D5 DDX21 DDX39A DEK DEPDC1 DKC1 DKK1 DNAJC9 DNMT1 DNTTIP2 DTYMK DUT DYNC2I2 EBNA1BP2 ECI2 EEF1B2 EEF1E1 EIF1AX EIF2S1 EIF2S2 EIF3D EIF3I EIF3J EIF3K EIF3M EIF4A1 EIF4A3 EIF4E EIF4EBP1 EIF5 EIF5A ELOC ELOVL1 EMC6 ERH ESAM EXOSC3 EXOSC8 EZR FABP5 FBL FDPS FEN1 FKBP4 FOSL1 FRMD6 FUCA2 FXYD5 G0S2 GCSH GDI2 GGCT GGH GLO1 GLRX3 GMNN GNL3 GRPEL1 GSPT1 GTF2A2 GTF3C6 GTPBP4 H2AX H2AZ1 H2AZ2 H3-3B H4C3 HCCS HDAC2 HDDC2 HIGD1A HINT1 HMGA1 HMGB1 HMGB2 HMGN1 HMGN2 HNRNPA1 HNRNPA2B1 HNRNPAB HNRNPD HNRNPDL HNRNPF HNRNPH3 HNRNPM HNRNPR HSP90AA1 HSP90AB1 HSPA8 HSPA9 HSPD1 HSPE1 IDI1 IER3IP1 IFRD2 ILF2 ILK IMP3 IMP4 IMPDH2 ITGAE ITGB1BP1 JPT1 KIF20B KIF5B KPNA2 KRT18 LDHA LDHB LRRC59 LSM2 LSM3 LSM4 LSM5 LSM6 LTAP1 LYAR LYPLA1 MAD2L1 MAPRE1 MCM3 MCM7 MDH2 METAP2 MGST1 MKI67 MLF2 MMADHC MRTO4 MT2A MTCH1 MTCH2 MTDH MYEOV MZT1 NAA20 NAA50 NASP NDUFAB1 NDUFAF4 NHP2 NIFK NIP7 NME1 NOL7 NOLC1 NOP10 NOP16 NOP56 NPM1 NPM3 NUCLEOLIN NUDC NUDCD2 NUDT5 NUF2 NUSAP1 NXT1 ODC1 PA2G4 PABPC1 PAICS PARK7 PARP1 PBK PCBD1 PCLAF PCMT1 PCNA PDCD2 PDCD5 PDIA6 PFN1 PFN2 PGAM1 PHB1 PHB2 PHF19 PLAUR PLK1 PLP2 PNO1 PNP POLD2 POLE3 POLE4 POLR1D POLR2L POLR3K POMP POP7 PPA1 PPIF PPM1G PPP1CA PPP1CC PPP2CA PRDX1 PRDX3 PRDX4 PRELID1 PRELID3B PRKDC PROCR PRSS3 PSMA1 PSMA2 PSMA3 PSMA4 PSMA5 PSMA7 PSMB1 PSMB2 PSMB5 PSMB6 PSMB7 PSMC1 PSMC3 PSMC5 PSMD11 PSMD12 PSMD14 PSMD2 PSMD6 PSMD7 PSMD8 PSME3 PSMG1 PTDSS1 PTGES3 PTTG1 PUF60 PYCR1 PYURF RAB5C RAB5IF RABGGTB RAD23A RAN RANBP1 RAP1B RBBP7 RBM17 RBM8A RBMX RGS10 RHEB RHOA RIC8A RNPS1 RPA3 RPIA RPLP0 RPP25 RPSA RRM1 RRM2 RRP7A RRS1 RSL1D1 RUVBL1 RUVBL2 S100A16 SAE1 SDF2L1 SELENOT SERBP1 SERPINE1 SET SF3A3 SF3B6 SFN SFT2D1 SIGMAR1 SIVA1 SKA2 SLBP SLC25A3 SLC25A5 SLC43A3 SLIRP SLX9 SMAGP SMC2 SMC3 SMC4 SMS SNF8 SNRNP25 SNRNP40 SNRNP70 SNRPA SNRPA1 SNRPB SNRPD1 SNRPE SNRPF SNRPG SPHK1 SPR SRP9 SRPK1 SRSF2 SRSF3 SRSF7 SRSF9 SSR3 SSRP1 STIP1 STMN1 STOML2 STRAP SUCLG1 SUPT16H SYNCRIP TAF9 TALDO1 TCP1 TEX30 TFAM TFDP1 TIMCC TIMM10 TIMM13 TIMM17A TIMM50 TK1 TM4SF1 TMED2 TMEM106C TMEM109 TMEM14B TMEM70 TMPO TMX1 TMX2 TNFRSF12A TOMM22 TOMM34 TOMM40 TOP2A TPD52L2 TPI1 TPM3 TPRKB TPX2 TRIAP1 TUBA1B TUBA1C TUBB TUBB4B TUBB6 TUBG1 TUFM TXN TXNL1 TXNL4A TXNRD2 TYMS UAP1 UBE2C UBE2D2 UBE2D3 UBE2N UBE2S UBE2T UBE2V2 UBR4 UCHL3 UQCC3 UQCRFS1 UQCRH USP1 UTP18 VDAC1 VDAC2 VDAC3 VIM VPS29 WDR1 YBX1 YEATS4 YWHAB YWHAH YWHAQ ZC3H15 ZNF706 ZWINT

Column: cd-24-0684_supplementary_table_2_suppst2.xlsx-LN_AT_purple-names
Genes (479): A4GALT ACADVL ACTG1 ACTR10 ACTR1B ADM AKR1A1 ALG5 ANGPTL4 ANKH ANKRD28 ANTXR1 ANXA11 AOPEP APEX1 APMAP APOE APP ARF4 ARF5 ARID4B ARID5A ARL3 ARL4C ARL5A ARL6IP4 ARL6IP5 ARLN ATF3 ATP5PO ATP6AP1 ATP6AP2 ATP6V0E1 ATP6V1G1 B2M B4GALT5 BBX BCAM BCL3 BEX3 BMERB1 BMP4 BNIP3L BRK1 BSG BST2 BTG1 C11orf58 C12orf57 C1R C1orf122 C5orf15 CALU CARD19 CAT CCND3 CCNI CCNL1 CCPG1 CD63 CD82 CD99 CDC42EP1 CDH11 CEBPB CEBPD CFH CHID1 CHMP4B CHMP5 CHPF CHST15 CIRBP CKB CKLF CLK1 CMIP CMTM3 CMTM8 CNN2 CNN3 COL18A1 COL1A1 COL6A2 COMMD6 COMT CPD CPE CRIP2 CSDE1 CST3 CTHRC1 CTNNB1 CTSA CTSB CTSD CTSF CTSZ CXCL1 CXCL2 CXCL8 CXXC5 CYB5R3 CYBRD1 CYP27A1 CYTH2 DAD1 DAZAP2 DCBLD1 DDAH2 DDIT4 DDX5 DECR1 DENND2B DNAJA1 DNAJB1 DNAJC15 DNAJC3 DPP7 DUSP1 DUSP4 DUSP6 DYNLT1 ECE1 ECH1 EEF1A1 EEF2 EFEMP2 EGR1 EID1 EIF1 EIF1B EIF3F EIF3G EIF3L EIF4A1 EIF4A2 EIF4G2 EMC3 ENG ENO1 ERGIC3 ERRFI1 ESD ETFB ETV1 FAM3C FAM53C FAM89B FBXO32 FBXW5 FCGRT FHL1 FKBP10 FKBP1A FKBP7 FKBP8 FN1 FOS FOSB FOXP1 FTH1 FTL FZD6 GAA GABARAPL2 GADD45A GADD45B GBP2 GDF15 GFUS GGT5 GLB1 GORASP2 GPX4 GRAMD1A GRINA GRN GSN H3-3A H3-3B H6PD HACD3 HBP1 HDAC2 HERPUD1 HES1 HEXA HLA-A HLA-B HLA-C HLA-E HM13 HMG20B HNRNPA0 HSPA1B HSPA5 HSPA8 HYAL2 ICAM1 ID3 IER2 IER3 IFI16 IFI27 IFITM1 IFITM2 IFITM3 IFNGR1 IFT52 IGFBP4 IGFBP7 INTS6 IP6K2 IRF1 IRF7 IRX3 ISCU ITGA1 ITGA10 ITM2B ITM2C JUN JUNB JUP KDELR1 KLF10 KLF4 KLHDC3 KLRC2 LAMP1 LAPTM4A LEPROT LGALS3 LGALS3BP LIMD2 LMAN2 LOXL1 LPAR6 LRP10 LRPAP1 LTA4H LTBP3 LY6E MAF1 MAGED1 MAGED2 MAP1LC3A MARCKS MARCKSL1 MCRIP1 MDK MED4 MFAP2 MFGE8 MIF MIMS2 MLLT11 MMP14 MMP7 MORF4L1 MPG MRC2 MTCH1 MXRA8 MYADM MYDGF MYL12A MYL6 MYL9 N4BP2L2 NARF NBDY NDFIP2 NDRG1 NDUFA11 NDUFA12 NDUFS2 NDUFS7 NECTIN2 NEK6 NFE2L2 NFIC NFKBIA NFKBIZ NINJ1 NIPSNAP2 NNMT NOP53 NOTCH3 NPC2 NR2F1 NR4A2 NUCB1 ODF2L OS9 OSTC P3H1 P4HA1 P4HB P4HTM PAIP1 PCBP2 PDGFRB PDHB PDIA3 PDLIM4 PEBP1 PFKL PGK1 PGM2L1 PHF20L1 PHLDA1 PIGT PKIG PLAAT3 PLAT PLD3 PLSCR1 PLXND1 PMAIP1 PMEPA1 PMP22 PNRC1 PODXL POLR2E PON2 PPIB PPIG PPP1R15A PPP2R1A PRDX2 PRKAR1A PSAP PTMA PTOV1 PTP4A3 PTPRE PTPRG PUF60 RAB11B RAB1A RAB31 RAB5A RAB5C RABAC1 RAC1 RACK1 RALY RGCC RGS3 RHBDD2 RHOB RHOBTB3 RHOC RNF114 RNF5 RNH1 RPAIN RPN2 RTF2 SARAF SAT1 SCP2 SCPEP1 SDC2 SEC62 SELENOF SELENOM SELENOS SERINC1 SERINC3 SERPINF1 SERPINH1 SERTAD1 SH3BGRL SKP1 SLC25A37 SLC25A6 SLC43A2 SLC44A2 SLC9D1 SLIT2 SNED1 SOCS3 SOX4 SPARC SPINT2 SPP1 SPRY1 SPSB1 SPSB3 SQSTM1 SRP14 SRPX2 SSR2 SSR4 STAT3 STK17A SUMO1 SUMO2 SUPT4H1 SVIL TAGLN2 TANK TAX1BP1 TAX1BP3 TBCB TCEA2 TCF25 TCTN1 TEAD2 TERF2IP TFF3 TFPI TGFB1 TGFBI TGFBR2 TGM2 TIMP1 TIMP2 TM2D1 TM9SF2 TMBIM4 TMED1 TMED10 TMEM101 TMEM123 TMEM205 TMEM59 TMSB4X TNFRSF11B TNFRSF21 TNFSF10 TPGS1 TPI1 TPM1 TPP1 TPT1 TRADD TRAF4 TRIB2 TSC22D1 TSC22D3 TSG101 TSPAN6 TTC3 TUBA1A TUBB TXNIP UBAC2 UBB UBC UBE2D1 UBE2E3 UGCG UQCR11 USP11 VGLL4 VPS28 VWA1 WDR83OS WIPI1 WSB1 XBP1 XRCC5 YBX3 YIF1A YIPF3 YPEL3 YPEL5 ZEB1 ZFAND5 ZFP36 ZFP36L1 ZFYVE19 ZNF428 ZNF503 ZSCAN18

Column: cd-24-0684_supplementary_table_2_suppst2.xlsx-LN_AT_orange-names
Genes (251): ADAMTS1 ADM AGR2 AHSA1 AIMP1 AJUBA ANKRD37 ANP32B ANXA1 ANXA5 ARF4 ARLN ARRDC3 ATF4 ATP1B1 ATP5MC2 ATP6V1C1 ATP6V1G1 AVPI1 BACH1 BAG1 BET1 BHLHE40 BNIP3 BTF3 BTG1 BZW1 C12orf57 C1D CA9 CACYBP CAMLG CCDC59 CCDC85B CCL26 CCNB1IP1 CCNI CCT4 CD164 CD44 CEBPG CHD2 CHIC2 CHMP2B CITED2 CKS2 CLEC2B CLK1 CLTA CNBP COPS2 COX4I1 COX7C DAD1 DDIT3 DDIT4 DDX21 DEDD2 DEPP1 DKK1 DNAJB1 DNAJB4 DNAJB9 EEF1A1 EEF1D EEF2 EIF1 EIF1B EIF2A EIF2S2 EIF3D EIF3E EIF3F EIF3H EIF3L EIF3M EIF4A2 EIF4B ENO2 ERO1A ERRFI1 FAM162A FAM3C FAU FGFR1OP2 FLCN FNIP1 FOSL1 FRMD6 FTH1 FTL GAPDH GBE1 GDI2 GEM GID8 GOLT1B GPX4 H1-2 H2AC6 HCFC1R1 HERPUD1 HILPDA HNRNPC HPCAL1 HSP90AA1 HSPA1B HSPA5 HSPA6 HSPB1 HSPH1 IGFBP3 IRS2 JMJD6 KHDC4 KLF3 KRT10 LAMTOR3 LAMTOR5 LDHA LGALS3 LOX LTAP1 LY96 MAD1L1 MAP1LC3B MCRIP2 MEAF6 MED10 METTL26 MORF4L1 MT1E MT1X MT2A MTHFD2 MYC NACA NAP1L1 NDRG1 NOL7 NOP53 NPC2 NSMAF OAZ1 OPTN OSER1 P4HA1 PAPOLA PCGF1 PCID2 PERP PFDN2 PFDN5 PGK1 PLAAT3 PLIN2 PLOD2 PMP22 PNISR POLR1D PPP1R15A PRELID3B PSAP PTGES3 PTP4A1 RABGGTB RACK1 RALA RAMAC RBM39 RGCC RIOK3 RND3 RNMT RPF2 RPLP0 RPLP1 RPLP2 RPSA RSL1D1 RSL24D1 RSRC2 RTRAF RWDD1 S100A10 S100A6 SAT2 SBDS SDCBP SEC61G SELENOS SERP1 SERPINE2 SF3B5 SF3B6 SINHCAF SLC25A6 SLC2A1 SLC2A3 SLC38A2 SLC3A2 SMIM26 SNAPC1 SNRPA1 SNRPB2 SNU13 SNX3 SQSTM1 STRAP STX3 SYF2 TAF1D TAF7 TAF9 TENT5A TERF2IP TIMM9 TLE1 TMED2 TMEM59 TMEM68 TNFRSF12A TOMM20 TOMM7 TPBG TPD52 TPT1 TRAM1 TRIML2 TRMT112 UAP1 UBA52 UBB UBC UBE2D1 UBE2D3 UBR4 UBXN1 UFM1 UPP1 UQCRB VAPA VDAC2 VIM VSIR WDR45B XBP1 ZFAND1 ZFAND2A ZNF581 ZNF622

Column: cd-24-0684_supplementary_table_2_suppst2.xlsx-Liver_AT_purple-names
Genes (486): ACADVL ACTG1 ACTR10 ADM AGT AKAP9 ALDH2 ANAPC16 ANGPTL4 ANKRD12 ANKRD28 ANTXR1 ANXA2 ANXA5 APOC1 APOE APP ARF4 ARID4B ARID5A ARID5B ARL5B ARL6IP5 ARLN ARRDC3 ATF3 ATP5F1A ATP6AP1 ATP6AP2 ATP6V1G1 ATRAID ATRX B2M B4GALT5 B4GAT1 BBX BCAM BCAR3 BCL3 BDH2 BEX3 BHLHE40 BICC1 BMERB1 BMP4 BNIP3L BPTF BRK1 BSG BST2 BTG1 C1R C1orf122 C1orf54 C5orf15 CALCOCO1 CALD1 CALM2 CASP6 CAT CCNG2 CCNI CCNL1 CCPG1 CD63 CD74 CDC42BPA CDH11 CDK5RAP3 CDKN1A CEBPB CEBPD CFH CFI CH25H CHID1 CHMP2A CHMP5 CHN1 CHST15 CIRBP CKB CLEC11A CLK1 CNN3 COA3 COL18A1 COMMD6 CPE CRBN CSDE1 CSRNP1 CST3 CTHRC1 CTNNB1 CTSA CTSB CTSF CTSO CXCL1 CXCL2 CXCL3 CXCL8 CYP27A1 CYTH2 DAD1 DDAH2 DDIT4 DDOST DDX5 DECR1 DENND2B DEPP1 DNAJA1 DNAJB1 DNAJB9 DPP7 DRAM2 DST DUSP1 DUSP4 EAPP ECH1 EDIL3 EEF1A1 EFEMP1 EFEMP2 EFNA5 EGR1 EGR2 EID1 EIF1 EIF1B EIF3E EIF3F EIF3L EIF4A1 EIF4A2 EPHX1 ERGIC3 ERRFI1 ESD ETFB ETV1 FAM171B FAM3C FAM53C FAM89B FBXL4 FBXL5 FBXO32 FCGRT FHL1 FILIP1L FKBP10 FKBP1A FKBP5 FKBP7 FKBP8 FLOT1 FLRT2 FN1 FNBP1L FNTA FOS FOSB FOXP1 FTH1 FTL FUCA1 GAA GABARAP GADD45A GADD45B GBP2 GCC2 GGT5 GLB1 GLOD4 GOLGB1 GPRC5C GPX4 GRN GSN GSTK1 H2AC6 H3-3A H3-3B H6PD HACD3 HADHA HADHB HAS2 HBP1 HELZ2 HERPUD1 HES1 HEXA HLA-A HLA-B HLA-C HLA-E HMGB1 HNRNPA0 HSD17B11 HSPA8 HYAL2 ICAM1 ID3 IDH2 IER2 IER3 IFI16 IFI27 IFITM2 IFITM3 IGFBP7 IL6 IP6K2 IRF1 IRF2BPL IRF7 ITFG1 ITGA1 ITGA10 ITM2B ITM2C JCAD JKAMP JUN JUNB JUP KCTD12 KDELR1 KDM5B KLF10 KLF6 KLHDC2 KLHL24 KLRC2 LAMP1 LAPTM4A LEPROT LGALS3BP LGALS9 LIFR LIMD2 LIPA LMAN2 LOX LOXL1 LRRC41 LTA4H LUM MAGED1 MAGED2 MAN1B1 MAP1LC3A MARCHF6 MARCKS MARCKSL1 MDK MED4 MEF2C MFAP2 MFGE8 MKRN1 MLLT11 MMP11 MORC4 MORF4L1 MXRA8 MYC MYL12A MYL6 MYL9 N4BP2L2 NARF NBL1 NDUFA13 NDUFA5 NDUFS2 NECTIN2 NEDD9 NFE2L2 NFKBIA NFKBIZ NNMT NOP53 NPC2 NR2F1 NR2F2 NR4A2 NREP NUB1 NUCB1 NUDT4 OAZ2 ODF2L OS9 OSTC PAIP1 PAIP2 PBXIP1 PCBP2 PCMTD1 PCMTD2 PDCD4 PDGFRB PDHB PDK4 PEA15 PEBP1 PFDN5 PGM2L1 PHPT1 PHYHD1 PIAS1 PIGT PKIG PLAAT4 PLAT PLD3 PLS3 PMAIP1 PML PMP22 PNRC1 PON2 PPA2 PPP1R15A PPP2R1A PRDX2 PRKAR1A PRMT1 PSAP PSME1 PTK7 PTOV1 PTPRG RAB11B RABAC1 RACK1 RB1CC1 RBM5 RBM7 RBMS3 RBPJ RCN2 RCN3 RGCC RHOB RHOBTB3 RNF5 RPAIN RPN2 RSF1 SARAF SAT1 SAT2 SCP2 SCPEP1 SDC2 SELENOM SEMA3C SEPTIN4 SERINC3 SERPINF1 SERPING1 SERTAD1 SERTAD3 SEZ6L2 SH3BGRL SHISA2 SIX1 SKIL SKP1 SLC1A3 SLC25A37 SLC25A6 SLC2A3 SLC66A3 SLIT2 SNAI2 SOBP SOCS1 SOCS3 SOX4 SPARC SPINT2 SPON2 SPRY1 SPSB3 SREBF1 SRP14 SSBP2 SSPN SSR2 ST3GAL5 STAT2 STAT3 STRA6 SUMO2 SUPT4H1 SVIL SYF2 SYNE2 TAPBP TAX1BP1 TAX1BP3 TBCB TCEA2 TCF25 TCN2 TCTN1 TEAD2 TES TFF3 TFPI TGIF1 TGM2 TIA1 TIPARP TLE3 TM2D1 TM2D3 TM9SF2 TMBIM4 TMED2 TMEM101 TMEM134 TMEM205 TMEM258 TMEM59 TMSB10 TNFRSF21 TNRC6B TP53I3 TPM1 TPP1 TPT1 TRAPPC1 TRAPPC6A TRIB2 TSC22D1 TSC22D3 TSEN34 TSPAN3 TSPAN6 TTC19 TTC3 TUBA1A TUBB TXNIP UACA UBAC2 UBB UBC UBE2D1 UGCG UROD USP11 USP33 VAMP2 VGLL4 VMP1 VPS28 VWA1 WDR6 WDR83OS WSB1 YIPF3 YPEL3 YPEL5 YWHAQ ZBTB20 ZC2HC1A ZEB1 ZFAND5 ZFP36 ZFP36L1 ZMYM2 ZNF33A ZNF428 ZNF580 ZSWIM7
